Source: Rummagene, which extracts columns of genes from supplementary tables. Genes are given as human symbols even where the study used another organism, and not in the table's order.

Genes (23): ABCB6 ACTC1 ADAMTS6 AFG1L APBB2 ATP12A COL23A1 FAP FGF1 GCG GLB1L MATN2 MGAT1 NMNAT1 PGRMC2 PPIL6 SIRPA SMCP SPATA17 SST TECRL TRDMT1 UGDH
Column: 1471-2164-12-318.nxml--Candidate_Gene
Caption: |iHS| statistic against the genomic position for all breeds (Figure 3 and Additional file **2**)  Summary statistics for windows representing extreme |iHS| and FSTSSTGCGFAP-UGDHAPBB2SRD5A2L2COL23A1MGAT1ACTC1ATP12ATRDMT1MATN2SPATA17NMNAT1PGRMC2SIGLEC5,8,10ABCB6GLB1LSMCPFGF1LACE1PPIL6SIRPAADAMTS6

Paper: PMC3146955
